Paper: PMC3908920
Source: Rummagene, which extracts columns of genes from supplementary tables. Genes are given as human symbols even where the study used another organism, and not in the table's order.

Column: pone.0086156.s010.xls-Blood_Hyperp_vs_Blood_Control-Unnamed_45
Caption: (**Table S10**)  Differentially Expressed Rinn LincRNAs. (XLS)  Click here for additional data file
Genes (45): ANXA8 NUDT16 NUDT17 PIAS3 SLC36A1 POLR3C ITGA10 ITPR1 GPRIN2 UBE3A RBM8A POLR3GL ANKRD34A SYT15 AEBP2 CD160 SPARC CTDSPL UFM1 HJV FAM25G RNF115 RPL34 NBPF10 EMX2 SLC36A3 ITGA9 BLID TXNIP NEK11 FAT2 GPHRB GAP43 ANKRD35 FYB1 GPHRA LIX1L AGAP9 SLC36A2 PDZK1 NBPF11 ANXA8L1 PEX11B GM2A FAM25C

Column: pone.0086156.s002.xls-Blood_Hyperp_vs_Blood_Control_u-Unnamed_34
Caption: **Table S2**  Differentially Expressed mRNAs. (XLS)  Click here for additional data file
Genes (227): CEACAM3 SYN3 GNRH2 SPMIP7 PAX4 LRRC30 PIMREG SLC67A1 COLQ FAM3A GSTA3 SLC22A14 NCR2 LDHC SPNS3 POSTN FUT3 LGALS9B SOX6 TMEM132A TK1 LILRB1 DEFB128 PTK2 SPATA22 PLEKHB1 SLC24A4 ACACB SERPINA1 IL17RE PRAMEF12 DEFA3 INPP5K GRM2 CST6 RFX2 TCF21 SLC22A25 SPN CLDN16 KDELR3 GPR162 TMEM132E LTB4R OR8B12 ELK1 SNCA NXPH4 PHLDA1 NEU4 OR3A3 LCE2B ARID1B LIPT1 KRTAP2-2 HSD17B12 FOLR1 LCE2C CCNO CDH18 RBP1 ZNF213 OXGR1 ATF7 PICK1 GALP TIMM50 SUOX ALPL PALM3 TEF ATP2A3 CCNE2 EMX1 DMRTC1B CELF6 SUN5 SYNPO2L CPLX2 KIF9 ZNF84 MAGEL2 DOLPP1 NEK2 FOXJ1 GPRC5C DDX52 LRRC15 ADAMTS14 TFAP2A RAD54L TREX1 SLC41A3 MUC12 MINDY1 PRR21 SOX11 MUSK EFS FGF19 DAG1 FTMT KIF4A WBP1L PF4V1 PRSS2 CXCR3 KLK3 ADCY4 DMKN SP1 SAPCD2 SCG5 COL11A2 TJP2 ZBP1 DHCR24 EME2 KLK4 RBP4 TP53AIP1 KIF25 HOXB4 HSD11B1 GPHA2 RNF122 SERPINE1 HPN CDKN3 IFI30 CD177 MCCD1 PTPRJ HOXC4 DPF1 LGMN CATSPERD NANOG MYLK MAP3K4 PHF21B HNF4A ZNF583 UPK1A PRND CACNA1G TMEM150A SPATC1 CORIN ZDHHC14 TREM2 MGRN1 AGRP VCY AHCYL2 UPK2 HEPH UBE2C RETSAT CD1B HTR3D CHAT HEMGN ITLN2 STMN2 FAAH CLDN19 TMC7 NECAB2 RASGRP4 RALYL LRRC8E SPDYE2 OR2A2 LHX6 CTBP2 KCNC2 DAZL TNS3 IL15 DLGAP5 PCLAF HAVCR1 SPNS1 C1orf116 RAB37 DEFB121 ARL4C B4GALT2 KRT17 CLEC7A PODXL NPAS1 PPP4R4 HTR6 ADGRB2 RUNX1 SLC44A4 B3GALNT1 MYMK CHST1 FTCD CISH TMEM119 GFRAL RASGRF1 GINS2 ZNF415 CFHR3 HELZ2 NEUROG3 C10orf71 SEMA5A PCSK9 NAV2 MPIG6B EFNA4 GSX1 SHROOM2 PRRC2C MUC7 BCL11A OR9A4 ACAN SIGLEC14 ABHD14B BMP10

Column: pone.0086156.s002.xls-Blood_Hyperp_vs_Blood_Control_d-Unnamed_34
Caption: **Table S2**  Differentially Expressed mRNAs. (XLS)  Click here for additional data file
Genes (691): RBM28 SCP2 PARP6 ITGA6 TARS1 LGI3 DYM CCL25 STAU2 CDADC1 ACTR6 C1S NFX1 CSDE1 GPATCH4 BCAP29 MTREX MAF1 BLOC1S5 ABCD3 DDX59 CWC27 STEEP1 SPATA24 CCSER2 RMP64 PIGK VPS13C EXOC5 ANKRD13A RAP1B FERRY3 ME1 VEZF1 ZNF148 HACD3 RBM3 PIK3CA SEPTIN7 PNPLA8 OSBPL9 CPEB1 GKAP1 RIOK3 MTARC1 ZNF710 PPP4R3A UQCRC1 MTSS1 SBF2 TASP1 SPOP RRM1 IGFBP6 NELFCD ARFGAP3 MAMDC2 SRP54 MSANTD4 PRKAR2B ARHGAP10 BRCA1 ZNF75A GALNT15 TRNT1 TMX1 TAF9B FGF18 TBL1X RYBP TSN GGA1 PPP1R15B ANXA2 GTF2IRD2 PWWP2B DNAJA2 GPBP1L1 SEPTIN6 CTCF HTATSF1 LYVE1 PLPBP NRIP1 CDC14B NCAM1 ABHD11 SSRP1 HSDL1 HNRNPH3 CALD1 ACAT1 GLUD2 MFAP1 EIF3A RGS7BP CTR9 RTF1 CRYZ AGPS CHUK UFL1 LTV1 IL3RA SPARCL1 CNN3 CUL2 HDHD2 MORN4 TRAPPC11 HP DHRS3 CCNC FAM227B NHEJ1 KRIT1 SLC15A4 KIAA0319L SELENOP UBA5 ZNF555 MTMR4 KHDC4 MEPCE MEF2A GCLC IGSF9B RBM14 IFT46 ITGA7 RPN1 NEDD9 RFTN2 DMAC2 EHBP1 HBS1L KTN1 TMEM106B VPS4B SETDB2 PUS7 C1D ETS2 ZNF501 ZNF506 S100A8 CCDC174 SUZ12 TBCE CYSLTR1 ELOVL5 SP5 TRIP12 EIF2AK1 U2SURP SRSF4 UBN1 GPBP1 CAPN7 FASTKD2 ARL5A ARHGEF12 SETD3 TPM3 TMT1A MTMR6 TAS2R20 LEMD3 SWT1 TCF15 KLF3 TTC8 SGK3 MBNL2 CNOT8 BANP CRK ABCA9 EPDR1 PDPK1 GDI2 ZFP82 STX2 NBPF14 KLHL27 CSE1L PTPRZ1 HARS1 TBC1D15 CTSL SLU7 PTCD2 ZBED5 TFAM MARF1 AHI1 RFXAP DLG1 KLHL24 AXIN2 GLB1 APOBEC3C CDH19 ARIH1 FSAF1 KLHL5 MSL3 AATF CPED1 HBP1 GALC MBNL1 SFXN4 HPR TTC14 TMEM43 VAMP7 DCAF12L2 MAT2A NBPF10 ZMYM4 TRIQK DCTD RNF14 B4GALNT4 ARFIP2 MAOB FBLN2 HNRNPR DCP1A TTC33 STAG1 STXBP6 SMARCA1 TENT4B NRN1 OSBP TMEM245 OLA1 SESTD1 LAYN PDHA1 TRIM4 MYO6 DDX50 PRKAR2A RAB22A PARP2 EXOC1 EIF4G3 TOX FBXO38 KCNK1 HSP90AB1 PMP22 RPIA SMC3 SNX6 YPEL5 PRKAG2 HS2ST1 SYNM USP33 PRIM2 FGF7 RSPO3 LRRC8B RBFOX3 GOLGA5 SUMO4 ASPH GRK5 CLEC16A HSPA9 CCAR1 TM9SF3 DENND5A ADGRL2 NEK7 C2CD5 RTCA GOT2 SEC63 ATAD3B MAN2A1 KHDRBS1 ZFAND1 TMED2 CRY1 BTBD10 DIPK1A ZCCHC9 SLC37A3 USP50 VPS53 FBXO11 PPT1 TYW1B KMT5B PRCC NUBPL SOS2 DAPK3 ABCB10 PEX19 PHAF1 ZZZ3 DDX55 BTBD1 IQSEC1 IFT38 HDAC2 COQ10B TTC23 JAK1 DDX52 PTPRK BRCC3 GSN CLPSL1 ELMOD2 NONO HSP90B1 ATP5MJ RTN3 IFNAR1 PHF10 UBE2D3 CLDND1 NUDT9 CXCL1 VEZT PPP6C ZNF385A FHL1 LARP6 FBXL2 SLC38A1 IL27RA MYOC PTGDS RAB3GAP1 RNF146 TNPO3 TDG TCEA1 PNISR TMPO FMNL2 ROCK2 MAPRE2 BSG APLP2 ALDH2 SNTG2 ACSL1 GTPBP4 IARS2 CAST TOP2B SLC25A17 DCK FBXO33 BTN2A1 NPTN THOC1 NF1 POLR3F ZBTB49 AFG3L2 TRMT6 FAM13C CERT1 CNOT11 BLOC1S2 PLD5 MBTD1 ABHD10 TRDN ASB3 CERS5 ZNF573 SND1 OGN TMEM38B SYNE1 BHMT2 NR2F2 CEP57 GALNT11 PTPN12 SHOC2 UBE2J2 ERGIC2 PANK1 USP13 ZNF429 SHPRH NUB1 TTC7B HSPBAP1 MRPS31 RNF13 RHOBTB3 NSL1 RNASE4 UTY SLC9A9 CCDC69 PPP2R2A FBXO42 FRYL SMOC2 MAP9 RAB3GAP2 PNPT1 TSPAN7 ANAPC4 DMD ZFAND5 ITGB1 SEC24D MRPL1 INTS3 FXN ALDH9A1 AS3MT C12orf43 ABCA10 EIF2S3 HNRNPD EGLN2 DHX40 CTSO HARBI1 RPUSD4 NEXN SRFBP1 SLC25A20 CAND1 MAN1C1 CYB5R4 SERINC1 MBOAT1 NME7 HNRNPF TSPAN12 PTPRN DIO3 TBC1D23 KDM1A CCDC91 GPX3 C7 ZNF12 ARMC8 IPO5 CTNNA1 FBXO30 GID8 SLC17A5 CDKN2C PLA2G4A EMP1 HOXA9 MCMBP PIK3C3 NFIB STAG2 IRF6 USO1 ACTL6A MAT2B ZBTB35 WDR75 SRSF5 HTR1F VIT TMA16 MAP7D3 DESI2 CIRSR GNB2 AREL1 ALDH1A3 TSLIG3A CAMKMT FAM3C ARHGAP29 LYAR CEP20 TXNDC5 TTC19 SH3D19 POLR1E KYAT3 CCDC102B ANKRD12 GPSM2 C17orf58 AP3S2 RPA1 ZNF44 RPP14 PSMD5 FOXD3 PGM2 GPLD1 ARHGEF5 APMAP KRR1 MORF4L2 SUMF1 AEBP2 PARG MAN1A1 PLCB4 AKAP7 ARMC1 ABCA8 BOD1L1 ADH1B UEVLD NDUFS1 DNAAF10 BRAP SYNJ2BP KCNB1 CPVL UPF3B COPB2 SEPTIN10 PUM1 RGS10 WAPL KCTD3 ESF1 TSC22D3 PJA1 HARS2 VPS35 EPC2 CYP39A1 ENTPD1 PKN2 POLR2I COG3 MYLIP CAMSAP2 WDR1 AKIRIN1 PNRC2 PYGB ADH1A MIS12 PDK4 IFNGR1 ALDH1A1 NUCLEOLIN DBNDD2 DAB2 KIF13A RGN CRISPLD1 ZMPSTE24 AHCYL1 HSPA13 LAMP1 EXOC4 KARS1 AIRIM HOXA10 SYTL2 CCNG2 RNF34 ALG3 IDH1 KDM3B GNS ANAPC5 WASL MAP1B COPS8 ESCO1 CHCHD4 API5 PCED1B ARID2 NUFIP2 PUS3 NIBAN1 ATXN7 HIVEP2 BORCS5 ZMAT2 RNF103 NTPCR XRCC5 SEPTIN11 MAP4K3 WDR3 ANXA6 EPS8 PTK6 HAS3 ARL8B COP1 HNRNPM SACM1L QDPR ACBD3 CHORDC1 NCBP2 ADH1C PGM1 VPS26A HPS3 PTDSS1 PPIL4 ERRFI1 LIMA1 RPL7L1 EDNRB C9orf72 SCAMP1 PRPF39 SWAP70 NBPF1 TVP23B LAP3 HIBADH RAB5A MTF2 XRN2 PDCD10 USP15 ARMCX5 PIAS1 SUSD1 PCDHA5 SLTM LPCAT3 HNRNPU SCFD1 NSUN4 CMBL CDC23 MRPS27 GTF2I PAM DIMT1 DTNA RCL1 SRSF1 OGA SLC27A4 NUP133 TAF2 TBC1D22A CCPG1 TAGLN2 CMTM6 MCM8 SEC23IP LDAH DNAJC7 SCLY TMEM47 KAT5 UGP2 KPNA1 ICMT ORMDL1 ZSCAN26 CDC73 ZC3H11A FKBP8 OLFM1 AP3B1 RAB7A NUP205 ZNF426 CROT KIF2A CTSB ZNF350 CDHR1 URI1 C14orf180 ATP6V1B2 PLEKHA5

Column: pone.0086156.s014.xls-Sheet1-Unnamed_4
Caption: **Table S14**  Function of the genes correlated the candidate lncRNAs. (XLS)  Click here for additional data file
Genes (11): HOXC4 SHOC2 RTCA EMX1 TMEM38B FAM13C EPC2 CHAT CCNO SMC3 ATXN7

Column: pone.0086156.pdf-3-Unnamed_0
Genes (36): NECAB2 CNN3 PIMREG RBP4 ADH1A PDK4 SRP54 MAPRE2 PODXL CUL2 IDH1 CXCL1 MYOC PRSS2 MAGEL2 PCSK9 ADAMTS14 SLC22A14 ADH1B MIS12 RBFOX3 PRND S100A8 PPARGC1B UEVLD LRRC15 KDM3B POSTN PTPRK RNF103 GINS2 TK1 DHX40 ALPL KRT17 SEC63

Column: pone.0086156.pdf-7-Unnamed_1
Genes (8): NME7 IDH1 PDHA1 ALDH2 ENTPD1 POLR3F SLC25A17 NEUROG3

Column: pone.0086156.s001.xls-Blood_Hyperp_vs_Blood_Control_u-Unnamed_45
Caption: **Table S1**  Differentially Expressed LncRNAs. (XLS)  Click here for additional data file
Genes (115): RFX3 CNTN4 TBC1D3H FUT1 HHATL EIF4E2 NKX2-1 SPTLC1 CTDSP2 PARD3B PPP5C SYT15 TWIST1 CCL14 FEM1A GPRIN2 POSTN LEMD2 LEKR1 FGF14 QSOX1 TRIM54 DENND1B TP73 ATG2A CARD19 SARDH TRPM3 PTGER3 NES IGSF10 KDM4A IFT46 NUMA1 APP NCR1 TNP1 CYP1B1 ZNF668 IGFBP7 MSI2 ANXA8L1 FOXJ1 CFLAR ANXA8 MMP19 SEC13 BAALC HOXB13 DKKL1 TPM4 RNF157 TFAP2E FAM25G ST3GAL3 CAPN7 SGK3 BICRA CACNB4 ZBTB17 PLXNA4 NEBL TBC1D8 DGAT2 FAAP100 GAP43 EMX2 C8orf44-SGK3 ALOX12B DGLUCY PUDP HDGFL1 MED12L RBM8A LDLRAD4 CCNB3 SDK1 CNKSR2 ADAMTSL4 CASZ1 ABCA10 SLC9A3 FAM25C ZIC4 PBDC1 TONSL CLSPN TLR4 CCL15 NPSR1 KLC3 PEX11B IGFBP5 MID1IP1 HOXC4 AGAP9 NUDT16 TRIB2 FHOD1 KASH5 PARD6G ADAM12 DMXL1 SEL1L3 LRRC1 ADAMTS2 RPL34 SLC37A3 DNAJC14 D2HGDH OOEP SH3BP5 NEK11 SHISA4 DLC1

Column: pone.0086156.s001.xls-Blood_Hyperp_vs_Blood_Control_d-Unnamed_45
Caption: **Table S1**  Differentially Expressed LncRNAs. (XLS)  Click here for additional data file
Genes (133): POLR3C RMP64 SRR UCHL5 MTX2 ADAM9 LRBA YIPF6 ZFY PDE1C NT5C3A PEX11B AEBP2 IRF6 WDR70 FAT2 UFM1 SV2C CASK RBM14-RBM4 GPHRA DMXL1 ADAMTSL1 FOXN3 ITGA10 RAD51 CPEB4 ITPR1 HTR1E PGM5 PITPNM2 RNF115 EML5 NOC3L PARG SLC36A1 SDK2 DERL1 SOX5 XIAP DPF2 CTDSPL LRRC8A FOXD3 TM2D2 TBX15 MAPK1IP1L MMP24 ADGRG4 GPHRB SLC36A3 B4GALT3 CATSPER2 BLID IRF2BP2 GAREM1 SLC36A2 ERV3-1 SEC24B FGF13 UBAC2 POLI FYB1 NGLY1 INTS4 SRSF1 SP3 ITGA9 TNRC18 GPR183 POLR3GL NUP54 RBM39 RO60 UBR2 PIAS3 FER LIX1L NBPF10 CD160 TMEM47 PDZK1 APPBP2 CYSLTR1 NPTN LIMS1 SNTG2 UBE3A HJV MIGA1 ZEB2 HMGXB4 WWOX CORO1C MAPRE2 DCAF8 SRSF11 ARRDC3 CACNB2 SPARC HOXA11 ANKRD34A LRRC75A DDX3X TBC1D2 USP1 GM2A RBM8A NBPF11 CRHR2 TRA2A REPS2 ZFAND1 ZNF81 SFT2D1 GPR18 GABBR2 STUM NXPE3 PRPF38B NUDT17 ATG12 TXNIP PCNX4 E2F6 SLC25A13 ROCK2 AP3S1 CTBP2 BCAP29 ANKRD35 DPYD ATG16L1

Column: pone.0086156.s013.xls-Sheet1-Unnamed_45
Caption: (**Table S13**)  Differentially Expressed both LncRNAs and their related mRNAs. (XLS)  Click here for additional data file
Genes (41): RNF157 RMP64 TXNIP POLR3GL FOXD3 POSTN IFT46 GPHRA NBPF11 LIX1L MAPRE2 AEBP2 GPHRB RBM8A ANKRD34A NBPF10 PARG IRF6 HJV ITGA10 TMEM47 PEX11B SRSF1 HOXC4 RNF115 NPTN ABCA10 CD160 PIAS3 SLC37A3 ANKRD35 ZFAND1 NUDT17 CAPN7 PDZK1 CYSLTR1 BCAP29 SNTG2 ROCK2 POLR3C FOXJ1

Column: pone.0086156.s011.xls-Blood_Hyperp_vs_Blood_Control-Unnamed_13
Caption: (**Table S11**)  LincRNAs and their nearby coding gene data table. (XLS)  Click here for additional data file
Genes (17): DAB2 BCAP29 NBPF10 GLB1 SMC3 CHAT RAB22A GPX3 SUMF1 PPP2R2A CMTM6 NSUN4 AEBP2 AGPS KCNC2 FAAH RAD54L
